Source: Rummagene, which extracts columns of genes from supplementary tables. Genes are given as human symbols even where the study used another organism, and not in the table's order.

Genes (14): AKT1 AKT2 AKT3 ALK APC AR ARAF ARID1A ARID2 ASXL1 ATM ATR ATRX AXL
Column: mmc1.docx-1-Supplementary_Table_S2_Panel_of_139_cancer-related_genes_of_next-generation_sequencing_used_in_central_laboratory

Genes (14): BCL2L11 BRAF BRCA1 BRIP1 BTK CD274 CD74 CDA CDH1 CDK4 CDK6 CDK8 CDKN1B CDKN2A
Column: mmc1.docx-1-Supplementary_Table_S2_Panel_of_139_cancer-related_genes_of_next-generation_sequencing_used_in_central_laboratory_1

Genes (14): CDKN2B CHEK2 CREBBP CTNNB1 CYLD CYP2B6 CYP2C19 CYP2D6 CYP3A4 CYP3A5 DDR2 DHFR DNMT3A DPYD
Column: mmc1.docx-1-Supplementary_Table_S2_Panel_of_139_cancer-related_genes_of_next-generation_sequencing_used_in_central_laboratory_2

Genes (14): EGFR ERBB2 ERBB3 ERBB4 ERCC1 ERCC2 ERCC4 FAT1 FBXW7 FGFR1 FGFR3 FLT4 FRG1 GATA4
Column: mmc1.docx-1-Supplementary_Table_S2_Panel_of_139_cancer-related_genes_of_next-generation_sequencing_used_in_central_laboratory_3

Genes (14): GNAS GRIN2A GSTM1 GSTP1 GSTT1 HDAC9 HGF HRAS IDH1 IDH2 JAK1 JAK2 KDR KEAP1
Column: mmc1.docx-1-Supplementary_Table_S2_Panel_of_139_cancer-related_genes_of_next-generation_sequencing_used_in_central_laboratory_4

Genes (14): KIT KMT2A KMT2C KMT2D KRAS LRP1B LZTR1 MAP2K1 MAP2K2 MED12 MET MLH1 MTHFR MTOR
Column: mmc1.docx-1-Supplementary_Table_S2_Panel_of_139_cancer-related_genes_of_next-generation_sequencing_used_in_central_laboratory_5

Genes (14): MYC NBN NF1 NF2 NFE2L2 NOTCH1 NQO1 NRAS NTRK1 NTRK3 PBRM1 PDCD1 PDCD1LG2 PDGFRA
Column: mmc1.docx-1-Supplementary_Table_S2_Panel_of_139_cancer-related_genes_of_next-generation_sequencing_used_in_central_laboratory_6

Genes (14): PDGFRB PIK3CA PIK3CD PIK3R1 PTEN PTPN11 QKI RAF1 RB1 RECQL4 RELN RET RHOA RICTOR
Column: mmc1.docx-1-Supplementary_Table_S2_Panel_of_139_cancer-related_genes_of_next-generation_sequencing_used_in_central_laboratory_7

Genes (14): ROS1 SBDS SDC4 SETD2 SF3B1 SLC34A2 SMAD2 SMAD3 SMAD4 SMARCA4 SMARCB1 SOX2 STAG2 STAT3
Column: mmc1.docx-1-Supplementary_Table_S2_Panel_of_139_cancer-related_genes_of_next-generation_sequencing_used_in_central_laboratory_8

Genes (13): STK11 TET2 TGFBR2 TP53 TPMT TSC1 TSC2 TYMS U2AF1 UGT1A1 VEGFA WRN XRCC1
Column: mmc1.docx-1-Supplementary_Table_S2_Panel_of_139_cancer-related_genes_of_next-generation_sequencing_used_in_central_laboratory_9

Paper: PMC12554205
